Paper: PMC9449154
Gene lists read by software from the paper's tables and supplementary files (Rummagene). Names were converted to human gene symbols, whatever the organism studied; row order is not kept.

Column: Table4.DOCX-0-Gene
Caption: Click here for additional data file
Genes (41): SERPINH1 RBP1 COL5A2 NPNT OCIAD2 TMEM71 BCAT1 CFAP144 TNFAIP6 TCEA3 KHNYN PPIC EMP3 GJC1 SH2D4A TRIP6 EN1 SLC25A24 SEL1L3 ALDOC CHRNA1 TOX LGALS1 VAV3 BMP2 GPX8 MT1M FAM114A1 F11R KIF2C MARVELD1 EMILIN3 CHI3L1 GALNT13 TNFRSF11B PCDH15 SOCS1 TXLNB IGFBP2 EMILIN2 AQP1
